Gene lists read by software from the paper's tables and supplementary files (Rummagene). Names were converted to human gene symbols, whatever the organism studied; row order is not kept.

Genes (13): CD14 CD19 CD27 CD38 CD4 CD86 CD8A FCGR3B IL3RA ITGAX KLRG1 PTPRC THBD
Column: SupplementaryFile1.docx-0-Antibody

Paper: PMC13616781
